Gene lists read by software from the paper's tables and supplementary files (Rummagene). Names were converted to human gene symbols, whatever the organism studied; row order is not kept.

Genes (500): HDAC7, ALDH6A1, RPS15A, TNPO3, SLC9C1, PML, SCYL2, LIF, MIB2, ATP11C, NRXN2, PSEN1, GABRE, GPR21, KCNE3, ELF5, MAPK8IP3, PARD6A, SLC14A1, ENPP2, KCNMA1, EPO, PSMD8, COL6A5, TRIM72, CD247, MERTK, DICER1, KLHL1, GBA2, ZFAND6, FGF19, CLN8, MTOR, NEK7, LRRK2, PPARGC1A, PSMC2, LPAR3, STXBP1, FGF7, DDX5, F2, NECAP1, GATA5, ADCY5, GNAT1, CRB2, NR1D1, SIX4, BCAN, EPYC, HAP1, SERPIND1, NHLRC1, ARHGEF2, PRICKLE1, SPTBN2, ECRG4, C1QTNF1, CD40LG, NRTN, PTEN, FHOD3, CLPX, OVOL2, ARRB2, GHRH, LAMTOR5, AKAP17A, AKAP9, ALS2CL, NPBWR1, TARS1, ARHGAP22, SMAD3, RSPH9, ACSF2, RPS27A, PIP4K2A, PHF14, BIRC6, SAMM50, TBX19, GAPDHS, WAC, PLP2, TLR9, RXRA, IL6, ATG5, ERBB2, ASCC2, SH2B3, TARS2, OR8D4, TERF2IP, REXO2, RAB17, IST1, HOXA2, ZPR1, GLP1R, ALKBH1, NHP2, TUBGCP4, IFNA14, BRSK1, GSK3A, ACSL6, OTULIN, EGLN1, HMGB2, CDON, SMN2, NR4A3, CNOT4, KNCN, RNASEL, RAB11A, AGGF1, CLCN4, PRKCD, DMRTB1, ABCA2, MAPDA, PPAT, SH3GL2, TEX15, CAD, ABLIM3, ZNF830, SLC14A2, CYLC1, GFAP, CBL, CPLANE1, TBK1, PPP1R36, HCAR2, SIRT2, UQCRQ, NET1, ANXA1, ATP5F1B, SOX5, H3C15, LHCGR, PYDC2, NLRC4, NBAS, OR4C3, PFKM, ARL6, CACNB4, COPZ2, SNX22, DHFR, RBMY1J, TBC1D3F, HDAC4, CNGA2, SYT1, CHD3, VEGFA, CPEB2, TEAD1, ZRSR2, TBC1D14, FAAP100, POU2F2, BNIP3L, MSH6, TYRP1, FGF17, ZPBP2, LRRC17, MLXIPL, HS6ST3, DEFB128, SYT17, RRAGA, SCN1B, SLC30A8, VDR, CXXC1, C3, BMPR1A, BBS5, PTTG1IP, MIB1, SLC18A1, KCNQ4, CDC25C, WDR19, PLPP7, GSPT1, AIP, PPARGC1B, SNX9, CHST11, PTK2B, ZFYVE19, ATP8A2, MECP2, MAPK11, CCND1, ARF1, SRGAP3, VDAC2, OR1E1, CYP11A1, DCLK2, GLIS2, CDKL3, OR52E1, CPNE6, FBXO6, PPP2R3C, SPINK1, AQP2, ZNF605, AUH, FSHR, BLOC1S2, IPMK, RCHY1, SLC26A5, MYOG, FYN, NR2F6, TJP2, PIGL, GNAS, BAX, CEBPE, ZNF385B, GRK4, SSTR5, DYNC1H1, ILK, IL5, RAN, CARD11, RC3H1, KCNQ1, HPR, MPDU1, SPTBN4, TLL2, STON2, WNT5A, AHCTF1, SPHK1, CCL11, DRD4, BANK1, CCR7, CCN5, PAX7, SLAMF1, GAD2, TLR7, FANCI, ATP6V1H, TAL1, TDRP, EIF4A3, DUSP10, KIF2A, PLEKHA1, SLC8A2, ZC3H14, PLK3, KCNK15, PINK1, RETSAT, NCOR1, RIC8B, GATA3, COX7B, CSF1R, KRTAP29-1, DNAAF5, SMAD2, GUCY1A1, GGTA1, FMOD, UROC1, IFNAR1, FAR1, HLA-DMA, MTA1, IL21, INPP5K, TRPM3, PTPN5, CKS1B, PYM1, NUP43, FASLG, MYO1C, DAPK3, GPI, PSME1, CSTB, FBLIM1, TOP2A, TRPV1, CANX, CAPNS2, HAND2, MRPL32, EME2, CHRM3, CAMK2D, PLXND1, FGF23, FOXA2, EHD1, ATP5PO, TOP1MT, RHBG, MRTFA, ARPC4, DDAH2, ATP6AP1, ECSIT, RPS27, IL27, RPL36A, BOC, KLHL3, TEN1, SCFD1, PXK, KCNS2, STAP2, VANGL2, ATCAY, DACT1, STAT3, GLS, VCP, KCNA5, CD1A, RASSF2, CD27, FYTTD1, HIBADH, JAK2, FTMT, LY96, BCOR, RIPK3, G6PD, SOX4, PTPN2, EZR, GABRG2, MAPK9, GRB2, IFNA7, EGLN2, VAMP7, TRPM1, MOAP1, ARHGDIA, SYT12, BICD1, SYT5, AJUBA, NFATC4, ZBTB14, RPS6KA3, ESR2, TOLLIP, SEC24A, GCN1, SEMA3G, GAS2L1, CD4, PACSIN2, CEP57, HIF1A, ABCA12, DUSP7, SPRY4, SNRPE, CDC42EP3, LMNB1, AKAP1, FURIN, FOXO1, GFOD2, CAMK2N1, PCDHGA9, PLA2G3, IFNE, IER2, CREBL2, FEN1, GRIK5, STMN2, SUN2, LIMK2, LILRB2, CYP27A1, EYA1, MNAT1, TBC1D20, GLRX3, PMEPA1, ASCC3, GNG5, RNF144A, SCO2, PHPT1, GRM1, HAUS7, IFITM1, BCL2, HMGA2, TFRC, CTC1, ANAPC5, H3C1, ASIC2, PHC2, RNF166, NPC1, GTF3C2, TSPAN18, SLC25A33, UHMK1, WNT5B, TBX20, PSENEN, SDHAF2, STMN3, SLC39A9, SST, ALDH7A1, GTSE1, TFPI, TIMP2, NEDD4L, ORAI1, PYGO1, SH3GLB1, ZBTB17, MAP3K1, SMURF1, NPAS1, MUL1, OPRM1, INHBA, VIPR2, FAP, CHRNB3, RPL7A, NOX3, SLC35A3, CPNE5, OR1F1, OR10AG1, LOXL2, ANAPC7, TUBA4A, CXCL11, CDC40, SLC11A1, AACS, APOA2, ABCD2, SEMG1, SLC16A3, HSD17B12, NOTCH2, ECH1, MAPT, ATP2B1, WWTR1, NUP85, ICOSLG, CD36, CCL7, TBXT, TEAD3, TRIM32, ASB12, MYH9, IKZF3, CCND2, PSMB8, ESRRB, SLC7A10, GNGT1, GTF2H1, CDKN1B
Column: pone.0200003.s006.txt--Unnamed_325

Genes (504): CNOT7, ARC, AMPD2, C8orf44-SGK3, GNGT2, CEP63, PPARA, OTOG, BDNF, PDGFA, RB1CC1, USP10, RPUSD1, WNT7B, GPCPD1, CPNE3, PSEN2, MMP14, PRND, RUVBL2, SLC29A1, VPS16, GFRA3, APOL1, CPLX2, DNM1L, APBB1, EPHB2, SPOCD1, SHCBP1L, RGS3, SOCS5, KDM6B, DLC1, PER2, YAP1, COPS3, RBMY1J, PDCD1LG2, FGF8, SETX, VMP1, COL26A1, VPS11, TADA2B, MAGOH, COL3A1, SOX9, PAFAH1B1, ABCA2, KATNB1, MAP6, LSM1, TSPAN33, YTHDF2, APOBEC3G, LDHA, DGKD, P2RX1, MAPRE3, POC1A, TP63, STIM1, GSN, PLCD1, NDUFA13, ABCC4, TUBGCP6, HLA-B, PSMC3, SERPING1, EGFR, CCNT2, SOX11, MLXIPL, CCL5, CELSR3, C4BPA, SERPINE2, OC90, SYNRG, TTYH2, KCNC2, COX8C, S100A9, N4BP1, CNTLN, OR1L1, NUBP1, RGS2, HMGCS2, CSAD, PRDX3, STT3B, PLXNB1, BDH1, UBE2E1, DUSP22, SH3BP2, NRG1, KIRREL1, PTK2, XRCC6, ZNF541, UBE2J2, C9, NIP7, RPS6, SLC25A14, PLCL2, CXCL12, VOPP1, ATP1B2, FHL2, SKIL, HCLS1, VPS37B, ACTN2, APOA1, SMPD1, OR1E2, FOXS1, CYBB, FLRT3, AQP2, FEM1B, CCR7, MIB1, SLC25A18, PDCL3, ISG15, SLC35A2, TSPAN2, EDAR, NDRG2, TAC1, TIAM1, ARID3B, NR2F2, PTK2B, RBP4, ITPKA, GPR27, STAR, ZNF268, RPS3, H4C2, GOLPH3, PML, CTDSPL, CPTP, JAK2, GADD45B, ASF1B, OR4M2, WNK1, ALK, PNPO, CTSB, INHBA, NT5C1A, KDM6A, SLC16A11, TENT4A, PROX1, POU4F3, YEATS2, ZNF431, FAM156A, THOC7, PDCD10, PSAP, ANGPT4, ALDH8A1, ERCC3, DOC2B, ACTR2, THG1L, GAS6, GTF2F2, CHL1, NR1D1, P2RX7, PDE6D, TFAM, TSSK3, MTHFD2L, RPL35A, SH3TC2, ASPN, LEF1, PEMT, SOHLH2, LRP5, MYO10, FZD5, CBFA2T2, PUDP, PCDHAC1, AAAS, MRPL10, ELP3, HDAC3, OR51I1, YWHAE, TYR, MAPT, ASAP1, ITGA2, MAP2K5, STX12, DARS2, SNX6, MTHFS, NCOA2, ARL2, HNRNPK, COPZ2, NRIP1, SRSF4, GBA3, SLC22A1, OR51Q1, SULT1A3, FBXL6, NOS3, PGAP3, ZAP70, EGF, NPFF, ATP5MGL, ACAN, PACSIN1, FGF18, AMIGO1, SGIP1, TRIP10, NPR1, SYT3, OR52H1, PALLD, SEMA6C, STYK1, SLC25A15, MET, MRPS25, CEP76, OPRL1, NLRP14, CHPF2, GPR37L1, TH, LEPR, SEC22C, COX8A, TRPM1, CRIPTO, PABPN1, MYH3, E2F1, KDF1, PRKN, HEXIM1, UBE2B, EIF2AK4, IRS4, TM6SF2, BLM, AKR1C3, CWH43, GPLD1, BIRC2, XBP1, SYT12, SLC75A1, UQCR10, CSK, STX3, PPP3R1, FGD4, PLK1, ZFAND2B, NGF, WNT1, VTI1B, DMAC2L, PDE6A, PARP4, TCF21, NOX5, IL5, NFATC2, ATP1B3, F8, RPL39, HDAC5, TIMM8A, HMGCL, BUB1, BRCA1, IL6, DHRS1, SYNJ1, MYH9, WDTC1, NPHS1, IL1B, AMPD1, RAX, EFNA5, KIF23, SLC32A1, CACNB3, NAIP, DDX47, PUS3, CALM1, CCDC141, GLS2, PFN4, TTLL9, IFNA16, SLC24A2, SNCG, TERF2, MSN, SPICE1, CTH, RPL14, WNT7A, GADD45A, SPPL3, ZNF703, UBB, STX1A, CD209, PSMD10, SLC23A1, EPHA1, SLC15A1, HPCA, LUM, MAPK11, ATR, PGC, CNOT4, H3C3, GNA15, MYL1, UTS2, HOXA7, CRH, ERG, HID1, IZUMO1, PPP6C, TSEN2, NPAS4, HSP90AB1, NHERF1, OR8U1, IRX3, LYPLA2, NUP58, ICMT, NTF3, ZPR1, MAD2L1, ZKSCAN3, NKX6-1, SBF2, PDE3A, DAB2, OFD1, LGALS13, THBS4, TYK2, FRZB, SPX, HPSE, RTKN, PSMD8, YKT6, CDK5RAP2, HSPA8, CYP27B1, SCGB1A1, MYC, HACD3, TRIM23, PDILT, KIF2C, PIK3R2, S100A4, IFNAR2, NUDT16, CDK2, SLC18A3, WIPF3, NEK11, MAPK8IP3, ZFP57, EIF2B4, PIAS4, SORBS3, SSNA1, CTSH, BUD13, EIF5A2, ARPC2, TTC32, DEFB105B, DVL1, BUD23, SYTL4, COMT, PDGFRB, EPO, RPL29, RPL31, CDC27, KCNH3, ADIPOR2, KLHL41, PGAM2, CLASP2, B4GALT1, DNAJB6, OLFM1, MYL4, TBC1D2B, CRHR2, ID4, LMNA, PVR, ITPR3, WNT16, CR2, VPS35, HAAO, PLA2G3, RAD23B, OR51V1, MRE11, RHBDD1, MRPS7, CYP3A5, COQ6, CANX, CPS1, IL36RN, NUP210, SLC2A10, KBTBD12, DCSTAMP, HOXB4, GPC3, TGFB2, VAMP8, NRCAM, IFNA2, CRK, ACTN4, RPS27A, SORD, BSG, PLK3, EPOR, PGAM1, SLC4A9, TERT, IL21, ATP6AP2, ZNF114, SRPK2, ATP1A1, HSPA1A, LAMP1, RRN3, ITPKB, DPAGT1, HSPA4, PLPP3, CACNA1G, SPDYE5, H2AC4, PPP1R15A, UNC119, SS18L1, H4C1, GNRHR, VEZF1, CMA1, TNR, NSMF, LZTS2, CDHR2, PDE9A, UGT2A1, MAPK3, BRS3, GPER1, RANBP2, ERBB4
Column: pone.0200003.s006.txt--Unnamed_326

Genes (501): MMP27, HCAR1, DDX19A, FFAR4, EYA2, SMG6, NCK2, NTN1, ZNF625, CHD9, IFNB1, FEZ2, CNTNAP1, TRNP1, SCN4A, DNA2, MSH6, UNC45A, RAPGEF6, PAK2, SCAP, SLAMF1, H4C5, ITGB1, TRIB1, ME1, NUPR1, RBPJ, SPOCK1, CD74, PLK5, TENM1, CCDC62, NAT10, ARHGEF1, ODAD3, TBC1D12, CPEB1, SPINK5, TPGS1, FGF3, FGF1, EPDR1, MARCKS, P2RX2, SMAD1, SEMA4F, NUDT16, TOB1, ITGA2, DEFB104A, FBXL8, BOP1, BBS4, CCNA1, RPL41, SLC4A9, SH3GL1, ZNF385A, CYLD, UBE2V1, ZNF618, SOCS4, UBB, CASKIN1, DLX6, VEGFA, TNFSF8, PELP1, ALYREF, FFAR3, RRM1, LCAT, EPHA7, ELMO1, MEF2C, LPO, NCF2, USF1, DEFB106A, IFNL1, GABBR1, MMP13, CAV1, NPY5R, OR8D1, CARMIL2, ZC3H12A, KIF15, PDCD1, PYGO1, SIAH2, MEOX2, SPEF2, MYBPC3, AKT1, BMP4, PSIP1, TSFM, PMS2, PCDHB14, ROBO1, PLCG1, CAVIN3, SCN2A, MYB, TSLIG2, CTSH, DHODH, KASH5, SMAD4, WNT10B, DSN1, DCX, KIF2C, IMPDH2, GPIHBP1, OR6Y1, PROX2, TREM1, TGFB3, NKX2-5, FABP7, NTRK1, CDH8, OR4A15, B3GNT3, SLK, WDR43, SEC16B, HNRNPA3, CDH3, RFFL, DYNC2H1, CROCC, SEH1L, NRG1, EPHA4, PMVK, PI4KB, PROX1, NSD3, RET, TOPORS, GPX7, NME1, MRPL30, SPHK1, MAPK3, SYTL3, NRP2, MUL1, HNRNPC, FBXW7, ISCU, ABL1, PSMA4, TOLLIP, HDAC2, SLC25A29, TRADD, TIAM1, COL12A1, PHC2, TRIM32, NFE2, SLC25A45, AQP4, GNB1, SIGLEC15, AIF1, TMEM225, SYT16, RPS27, HACD3, LNPEP, KCNJ12, PIK3CB, SNAP25, MAT2B, ALDOB, JPH4, PRKCA, TTC28, ANXA1, OR11A1, H4C7, SLC16A1, SH3KBP1, PDGFRB, DEFA3, S100A8, RAD50, FGF12, EN1, KLHL20, GPR84, APEX1, LAMB2, IFNAR1, PTPN5, USP33, ESYT1, RAB8A, PPP1CB, MAK, PDLIM7, USP15, CD80, PPP1R9B, CHMP2B, SSBP1, PRKD1, GNG3, CALHM1, IRAK3, STK17B, CTDNEP1, FZD3, BOLL, BRAF, NPR1, DLC1, CCN5, BARHL2, KIF3B, TUT4, HDAC5, THRA, MAEL, PDE5A, H2AC11, SEC31A, COPS8, KCNV1, SUCLG1, OR5AK2, LDLRAP1, CYP39A1, ARPC4, THBS3, CHD8, SNX8, SMAD3, RP1L1, TRIB3, TRIM21, KRTAP19-4, RASGRP1, TGFB2, WNT1, STAT1, ADRB1, FADD, POLD1, FCGR3B, ALCAM, QTRT1, SPDYA, RGPD4, CDX1, WTAP, PLK4, DENND1C, FOSL1, SEMA3A, PRPSAP1, PAX7, CLASP2, COL10A1, SYT11, LTF, ADARB1, NPRL3, SIX2, KLF4, ABL2, KCNA4, NGFR, TRPM1, NRG3, TNFAIP3, ADAM17, SLC15A2, GNA15, VAV3, SGK3, SRF, ATP1A3, GNRH1, SEMA6B, BDNF, GSTA3, C1S, PSMC5, CACNA1C, EIF2B5, NDUFAF1, TNFSF4, RPLP1, CLOCK, SHPK, H3C15, SLC35B4, ACTL6A, HM13, CD6, NTHL1, ANK2, NUMBL, ADAMTS12, CDK7, CDCA2, ASPM, PDK4, DCD, USP51, RASD2, THY1, CDC20, JAK3, SEMA3F, CRH, TNFRSF12A, CHMP4C, MMP1, DKK1, KIF20B, SSX2IP, ABCA10, GPR119, PSMD11, HS3ST5, UFC1, LYN, RPL13A, GLMN, TECPR1, ANK3, SCN3A, IL2, RIC8A, TICAM2, SP100, XCL2, MYO7B, IL1B, SRGAP2C, NCAN, OR1G1, MAMLD1, SPTA1, PFN1, CSRP3, PZP, SLIT1, EPHA5, ASIC2, RAP2B, FOXA1, TF, FOXH1, MYH2, SLC25A13, CMTM7, SOCS3, GNE, APOA2, IRS4, CHDH, PEX2, H4C1, NDUFA7, TLR3, SFRP2, NDUFS6, USP17L2, NF1, DHFR2, GABARAPL2, UBAP1, LRRTM4, KIT, SFTPA1, SLC7A10, TUBG2, SLC6A8, WASF3, ATP1A1, MIF, FAS, ZNF638, FOXM1, CLPB, TRHDE, GSN, NUP210, DRD1, NHERF2, NTSR1, GSTA1, FDPS, NR1I2, ID1, ETS1, DNASE2, TRIM35, MAP2K1, DNM1, GAP43, DNAJA3, SHH, DMTN, CYP1B1, UBA1, PHB2, ATP6V1F, GREM1, ERCC4, PLXNA3, TONSL, TRAF6, FCGR3A, KCNK9, ACOD1, TERF2, CELF1, INHA, TSHZ1, SNX4, PDGFRA, PSMA7, GRIA1, NPTN, DACH2, RPS6KA6, IVD, KCNE1, RGN, FOXP1, TDP1, KCNK1, SOX2, GSTZ1, MITF, RFTN1, SEMA6A, CYP1A1, CNN2, RPS28, DUS4L, HMOX1, PTPN11, POLQ, RELN, ARPC1A, OR4N4, GSK3A, CXCR4, RRP8, TP53, RAPGEF1, PFAS, ARHGAP1, SCAND1, RAD51, MYO16, PSME1, OGG1, PSMD5, XBP1, LHFPL5, CRHBP, ENG, APP, ATG14, NSMCE2, APOBEC3H, PSMD6, PICALM, RPS5, FITM2, MAPK8IP3, RIPK4, KAT6B, TGFA, PSMD10, WDR5, ANGPT2, CTDSP1, ALDH1A2, MYADM, WNT16, IQSEC3, ATOH1, LMOD1, P2RY4, CLN8, RBMY1C, TYMP, CD209
Column: pone.0200003.s006.txt--Unnamed_327

Genes (508): HNRNPF, WASL, OR2AT4, AHCY, IL21, CLEC3B, MARK2, KLHL22, ZNF268, GART, SMAD6, NLRP12, PLAT, SERPINB9, NUDT12, INPP5K, KCNN4, TGFBR1, PAQR8, HECTD3, OR8D2, TRIB1, METRNL, EDN1, AREG, ZNF579, SCRIB, MRPS30, CD14, SLC26A3, ESYT3, GSK3B, CFLAR, ARRDC3, DEPTOR, BBC3, BAIAP2, SLC29A4, LY9, HHLA2, PARVA, TPTE2, RAD1, NIPBL, ACTN1, FOXH1, TIMP2, ACTRT1, SRPX, CLDN16, PRKAA1, POM121, FCN3, CSTA, ATP1A2, ARF1, HTR3A, ABHD14B, BPTF, GDF2, ERCC2, PCDH7, D2HGDH, TNIK, MAT1A, APH1A, ATP8B1, NDUFV3, PTPN12, CBLL1, FKBP1A, AIM2, RPS17, CRABP2, TGFBR2, OPN5, CATSPER2, RRP1, KIF14, OR5AP2, EHMT2, SLC25A3, UBE2U, E2F2, DEFA1, TPP1, ZNF439, PLXNA2, STAT5B, RHOQ, ABCA8, KCNB1, PPP1R1B, TGFBR3, BMPR2, SORCS3, TAF12, SLC47A1, ARAP2, MBD5, RBM22, LEMD2, C2CD3, MCM2, TRIM15, PARPBP, EDN3, HNMT, SNCA, ADAMTS13, ITGAV, TCF7, CYP21A2, SLC39A4, TTL, AOPEP, FTCD, TUBGCP3, DIO3, MATK, HDAC2, CBX4, ANXA1, FMR1, SDC4, UBQLN1, ZNF536, TGFB3, ADCY3, GK5, LPAR3, ADORA2A, USHBP1, CAPRIN2, MTM1, SMAD2, PSMD12, PDGFA, CLEC4E, THRB, AMFR, PCYT2, PKD2, BID, DMTN, ISLR2, CASP3, WNT3, REEP3, EGF, CHRNA1, HTT, ANK3, SLC1A6, GAB2, IFIT5, PLPP3, WDR36, FBXO25, AACS, GNAS, SLAIN2, SMAD3, EFHD1, SNAPIN, RPS5, IFNG, INSIG1, CLU, SLC30A1, PSMC3, TRIM5, PDE8B, PRLR, SERPINF2, S100A8, CENPT, RPS29, GCHFR, SCRT2, CCL23, JPH1, ATP9B, KRT74, YWHAB, RNF6, ALG12, CSF2, STK11, PDGFB, SLC1A4, CCNE1, MSTN, ABCD2, UROC1, GNAI2, NPW, CASK, NFKB2, GPAT2, KAT2B, RPL28, YME1L1, FDXR, MMP26, SLC52A3, APOE, ESR1, CLN8, PIK3R5, PAFAH1B1, MACF1, KIRREL2, PCBP2, LIG4, MXD4, DPP10, YKT6, SPAG1, MSX1, KMT2C, CDC16, DHRS9, AFMID, SYS1, TFAP4, SNRNP25, KRAS, NDUFB9, NCKAP1, CLDN19, HES1, CHRNA5, CCNB1, MICALL2, ITGA6, GOLGA2, CLSTN3, CYGB, GALNT11, IST1, OR3A3, HOXA7, DHCR24, IL23A, SLC25A39, ZHX2, CHRNB2, CDK2, SIPA1, MAP2K1, DNAH1, ADGRL1, ADCY2, SOX8, MYB, TNFRSF10C, DCTN5, CADM3, CALM2, IFNA10, COL1A2, PARP2, CCL7, VEGFD, OR10J5, SEC61B, PRDX5, CEP41, EFNA4, SORT1, TTN, SH2B2, NOTCH1, GGPS1, PNLIPRP3, RAB33A, RFX3, RBMY1B, EMX1, PPCS, SYNJ2, ACVRL1, ICAM1, NR1H3, TM7SF2, BMP4, ITGAE, PIDD1, PRKAG1, TMEM203, CD63, BDKRB1, CHL1, NABP2, C5AR2, PEMT, LPAR1, RAB11A, NIBAN1, IRF3, INTS12, DNAH7, RREB1, UTP25, SMARCC1, DSCAM, TNNT1, IGF1, AP5M1, B4GALT6, GNRH2, SLC8A1, MAPKAPK3, TUBA8, ALDOA, HIF1A, INSL3, CREBBP, LZTS2, RRS1, LEF1, CD276, RAB13, FFAR2, CDK5R1, TRPC6, MYBL1, SSTR1, ARHGEF10, YBX2, ADAR, RAB8B, GAP43, STAT6, SLC9A7, KCNH2, HMGB1, MAPK8IP2, DSPP, SSX2IP, PHYHIP, NR2E3, PCNT, KIF13B, PLN, CHRNA3, RGPD5, RNF217, PPP3CA, OPA1, OR10K1, FGD3, LYVE1, HTR2A, TRPC7, MAPKAPK2, HNF1B, RGS4, MSR1, AURKA, CTNNA2, RPL10L, C8orf44-SGK3, AK4, SORL1, CACNG3, GNG5, PTPRU, SEMA4D, PIK3C2A, NFATC4, ITGB1, PTPRT, MAPK1, GJB1, CIB1, BMPR1A, HGF, IRAK3, A4GALT, IGFBP3, SLC43A1, BLK, HDAC8, KCNMB3, HHEX, SHANK3, KIT, BLOC1S3, STAT3, HPN, MMRN1, ZNF573, SLC24A4, SLC24A2, TNFRSF17, MYL1, KAT6A, PPP2R5A, CPNE1, NUP160, PPARGC1B, HERC4, MEF2A, ZP3, H2AB3, PIGA, STEAP2, HJURP, MAST1, S100A12, APOL1, IL4, EP300, DYNC1LI1, HNF4A, SPINK8, CRTC3, PDCD10, HIPK3, TRIM9, CAPN2, NHP2, ATP8A2, SSR2, CYP4F3, SLC1A3, RAB3IP, PSMC5, FHL2, PRMT1, KRT9, HSP90AA1, PIM1, RBP4, RUNX1, SOCS6, ARHGEF7, NUFIP1, EPHA4, CHMP3, SSTR5, C5, TBC1D21, PYCARD, DNMT3A, SEH1L, SGK3, KLF7, KIRREL3, POU4F3, MECP2, TAC1, GPM6A, TAF11, FGG, RINT1, NDUFS6, JAM3, FLRT3, MRPS27, ASIC3, RELA, DROSHA, GMCL1, RAB11FIP4, DOCK7, MAPK10, NME7, EDNRB, UNC13A, PIK3R1, SLC36A3, ETV3, THOC7, PSEN1, SIRT1, UBE2J1, IKZF3, VMA22, SKOR2, LYN, DAB2IP, SLC16A1, OSM, DNAH14, MZB1, FBXL5, MTRR, CHRM3, TBCE, CRLS1, TLR9, LAMTOR2, MCM3AP, MEAK7, SYT13, AP2A2, CYTH2, SNX9, CAV1, CDKN2D, ATG4D, LONRF1, GNB2, HPSE, CNP
Column: pone.0200003.s006.txt--Unnamed_328

Genes (502): NFKB2, ETHE1, OR10G3, SLC5A6, TOPORS, STIM2, TRIP12, WNT5A, TADA3, MAP3K7, SASH3, OXTR, REP15, KCNE3, HMGCS2, UBE2B, TP73, UNG, CR1, PSMD9, ENKD1, IL22, HNF1B, VAMP4, RUFY3, H4C16, TNFRSF21, CACNA1S, RNF2, URI1, CLOCK, ACTG1, MYO10, FDXACB1, THY1, PKD2, CERT1, FARSB, GABBR1, OSR1, GATA2, SLAIN1, FKBPL, MNT, PRKDC, HTR3C, TFR2, C1QBP, ESR1, MRC1, RRM1, ATP6V0C, CLEC3B, TMEM38B, DAG1, ROCK2, EQTN, PDCD4, PIGA, EPHB3, CALM1, KCNMB2, H4C3, PTN, AURKA, EGR2, SOAT1, IL6, SLC16A3, SRD5A2, SYPL1, PFKP, KCND2, RPA1, SEMA4G, SEMA3G, SORD, TYW3, SKI, EIF4EBP3, GPRC6A, MYH4, XPO1, XAB2, PANX1, RPS4X, DYNC1LI2, SHC1, GGT6, DPH7, CCNC, CKAP5, TOB2, PLGRKT, CHRD, G3BP1, FMO1, AKAP1, SENP2, PLCB3, POU2F1, WRNIP1, TPM4, ACACA, FLNA, CTDP1, BHLHE40, DHX36, FKBP4, LIG1, TRIM72, CHRNA3, KCNIP4, GRM7, HAL, DDX43, HSPA1A, SLC4A5, SMUG1, STRN, IRF6, MLC1, TESC, SERINC3, DDHD1, SNX5, HCRT, HNRNPC, LAMA5, HIF1A, WNT3A, KCNH4, CD36, PKLR, TRH, ST6GALNAC5, SYT3, POFUT2, PSMB3, ABHD2, LRP5, GRINA, CLN6, ONECUT2, PYDC2, TRIAP1, SIGLEC15, ALOX12B, TAC4, UQCC3, EGR3, EDNRA, CCL2, CIB1, MYOD1, CD160, TRIM29, TACR2, HNRNPK, IQGAP3, PGLYRP1, OR8B4, XYLT1, HLA-DQA1, AGER, NLGN3, SKIL, DTX2, TCF21, MYLK3, LPAR2, KCNB2, MTM1, CEP290, AKR1C1, RNF11, IFNGR1, PCNA, PRMT7, VPS4B, SPC25, LGALS1, PPIP5K2, P2RX7, CENPV, SMG7, RAB29, SLC25A43, KBTBD2, MMP14, H1-8, SON, SGK1, CCNE1, PLK3, GPER1, SPINT4, MCPH1, PAK3, SHROOM3, CDHR3, ALDH1A2, PKMYT1, RHBDD3, CNIH1, CDC40, ACR, TBC1D12, PDPK1, ANXA4, GJC2, CYP26B1, TLR2, VASP, CRHR2, IL33R, PAQR8, PTPN22, RALGAPA1, SERPINE2, TBX3, MBOAT7, HGF, CATSPER2, PTK7, PABPC4, ZSCAN26, RAC3, XK, ATP8A2, SSTR1, TAX1BP1, PGF, CDK2, GNRHR, PDE4B, BTC, CEP162, PCYT1B, GJB6, TNF, MKNK1, ANXA5, DOCK8, CDK12, RXRA, ACTN2, CDC25B, ADGRB1, COPB1, UCKL1, NUP85, INS, ARHGDIB, IFNA7, CERS3, STK33, TNFAIP3, RBP2, SMURF1, ATP5PB, ESCO1, LILRB2, KCNH3, FERD3L, P2RY12, PREX1, GIMAP1, TERF1, EPB41L4B, HSP90B1, DKK1, CCR10, SLC17A1, MEN1, LIMK1, DUSP4, TCF7, VTN, MLX, KIF20B, DNM2, CD3E, VIL1, TBX1, RAB1A, EEF1A1, FOXJ1, SLC9A6, PIK3C2G, LRRC38, RBP4, IL1R1, IWS1, RPL28, CALML5, CASP3, DOCK5, PLK1, DPPA2, SNAP23, SLC6A5, NPY2R, SPTA1, N4BP1, ADAM32, CDH2, LAT, FMNL1, CLDN4, LPAR3, AZI2, TLR3, MLST8, GABRQ, OGN, CAMK1D, PIK3R6, STARD13, SRP19, NOL3, BMI1, MAP1LC3B, HLA-A, KDM2B, CRKL, FOXD1, AP1B1, MTA1, SOCS1, CROT, IFT52, LILRB1, NLGN2, KRT5, CLN3, GALNT11, PLEKHA1, PTGIR, NRXN1, NT5M, RGL3, CNN3, ANO1, MARK2, UTP14C, JUN, ZNF254, PRDM1, GSTM2, SAT1, PDCD5, BMP4, SLC9A1, PPARGC1B, EBF3, ZNF479, UGT1A10, FABP5, ACSL3, CNR1, PAN2, HVCN1, RNF5, CD46, SORL1, HSPE1, EVA1B, SOX10, XIAP, AQP3, LEP, CALM3, SCARB2, RIPK3, ARID1A, IER3, LSM11, EHD3, NKX6-1, STX4, GSK3A, CHMP4C, OR56A1, AGTR1, TRIM5, SLC7A9, PSMD13, LTC4S, NPPC, CYB561A3, TUBGCP3, SDC1, BAAT, HNRNPF, KCNA6, GPC3, ALDOA, IP6K3, SEMA4D, CCL11, APOA2, RBM14, AVPR1A, DNAJC27, ABCG1, KLF17, SRPX, TRIM15, CALCOCO1, DMD, ARRB1, SCRIB, MARCKS, PITRM1, CCL16, OR6A2, EGFR, TET2, MIB1, CREBBP, SLIT1, HLA-DRB3, IL1B, FLI1, SMARCAL1, DICER1, SCYL2, KRAS, NTRK2, SRPK1, PDCD10, POLD4, PCBD1, GLI1, ABL1, MECP2, POLR2E, SYT12, TUBB2B, CBX6, ANK1, CLIP1, ARF1, DAB1, SLC6A1, GPR149, HSD17B10, MAGI2, THBS1, PPT1, PLD2, DYNLRB2, NDC1, RPS6KA5, SPG11, GAPDH, AVP, SPAST, NLGN1, LGALS3, CD74, SGCZ, SLC6A14, JAM2, CNST, DAPL1, SNAP29, PHB1, RASD1, RARA, AOC3, CCR5, PDCD6, TNPO1, LOXHD1, NCF2, PIK3R2, SPP1, IHH, TGFB2, NPEPPS, PHOX2B, TP53I3, USP47, COL25A1, ZNF622, EPHA6, POLB, DNALI1, POSTN, LAMB2, OTX2, BMPR2, CHFR, HJV, MAPK14, COX5B, FFAR2, NEFH, NPM1, FGB
Column: pone.0200003.s006.txt--Unnamed_329

Genes (493): EIF3B, ADGRG3, CCL22, AKAP5, TARDBP, GK2, THY1, PRP4K, POLR1C, ADGRF5, UCP2, ATP6V1B1, GPCPD1, AGRP, TACR1, TRIM39, SERPING1, GPRC5A, DIAPH1, MUC7, SURF1, PTPRO, TAC3, MSN, MECP2, AFMID, SPRTN, SLAIN2, CFL1, PAPPA, DCLRE1A, BIRC5, FOXP3, FRMD1, MVP, PRKD2, SAR1A, NAMPT, SCEL, GAS6, ATP5F1C, STC1, CSF2, TP53, POLA1, PDPN, PRKAB2, MRPL35, IGF2, CD93, TYMP, WNT9A, P2RY1, RAC3, NKX2-8, CNKSR3, RNF149, RPL12, ATP6V1A, BMP4, PSMD9, MTMR6, TRPC1, EPHB2, H3C4, ARPC3, SORBS3, PLA2G4D, TST, SST, PFKFB1, PYHIN1, TNF, PINX1, EPHA7, NACC2, ACP2, BLTP1, UQCRQ, DNAH11, NPHS2, PXDN, OSBPL7, LRRC4, ARHGAP6, USP42, CYP17A1, VAV3, RGCC, UBA52, NENF, CXCL9, CCKAR, RBCK1, AQP1, GJB7, CCL21, NUDT11, ADAMTS17, SRC, CALM2, DNAJC8, CLEC7A, PLN, SLC18A2, SYT17, NFASC, ESCO2, HDAC6, GPS2, ODF4, HTR2B, MITD1, ZP2, MYO7A, HUNK, EPS8L2, BMPR2, SRGAP2C, USP36, IFT25, GPLD1, KANK1, NTF4, CX3CR1, STATH, TFAP2B, RCBTB2, TPH1, SYT12, SGK1, ADAM15, SOS1, ENG, JUND, ENO1, RAB31, PLD1, CD3D, SYS1, SOHLH2, SIRT1, RBM25, ABHD2, DAPK3, SEC13, WNT4, PSEN1, TRAPPC4, YWHAH, TP73, CHRNA4, EAF2, GSK3B, NOS3, DACH2, KIF26A, YBX3, PVALB, SCN1A, RNF123, TRMT6, UIMC1, RPS26, DDX1, IL2RG, ALPL, FBXO2, PAX8, COQ8B, SLC22A23, DNAH1, PLPPR4, MARCO, EIF4E1B, BCAS3, UNC119, LIF, CPNE2, EPO, ANXA5, CHRM4, FMN1, CARMIL1, ARL2BP, PFN4, UGT1A7, SMARCC2, CHI3L2, PPP3CA, TRIM67, GRSF1, ETV2, ZNF300, IRS1, VEGFC, FANCI, TUBD1, CFTR, DAG1, ITSN1, NEGR1, OR10G2, TAOK2, HMGN3, PARVA, RPS11, CCR10, SOX13, DAZL, COX15, SRP9, PTK2, ACVR2B, CNN1, C8B, IDH3G, PKIA, VEGFA, MAD2L1, CYBA, PRKCB, CDC42EP1, TSPAN32, PARK7, SPPL2C, CHUK, FGF13, RACGAP1, HNRNPK, KIR2DS4, MYCN, FGF1, TBCK, MPHOSPH9, CLOCK, CACNB1, ACADS, GRK5, NBN, TRUB2, JUN, MUL1, PPP1R9A, CDC34, KLF4, ATP13A5, ATP6V0C, RTEL1, OR9G4, EHD4, RNF115, IFNGR2, RAP1A, RTN4R, CALR, MAX, VMA21, FOSL2, TRPC3, PDE3A, KPNA5, LDB1, ICOS, OR8K3, ERRFI1, PPP2R3A, VDAC1, MED7, CD80, WDR55, IL18R1, AIM2, PIGQ, PDZD11, UTP6, SYCN, PAFAH1B1, VCAN, NTRK3, SLC27A6, ADPRHL1, SLC23A2, CXCR2, PEX13, PPIF, SGK3, BAIAP2, H2AZ1, TAB3, VTI1A, RNF139, RBM5, TSEN54, PCYT2, EDN1, CRK, METTL3, ITGB2, NRP1, F2RL2, ECRG4, ALYREF, SLC25A21, FANCG, TNS1, SLC9A3, OR52N5, ELOVL5, MTOR, RNF112, SPTLC2, UTP18, HSPA1L, NEURL1, SFN, CCL26, SNCAIP, OGG1, BAD, AXIN2, UNC13A, SLFN11, F11R, CGAS, DGAT2, PTK2B, PSMD3, ACR, SIX3, SHROOM4, PIAS1, FCER1A, ELK1, IRX5, ABLIM3, TAP1, NPNT, PLAU, CEP83, H2AC4, DENND4C, RAD51D, RNF43, SIPA1L3, MAPK1, EZR, PGLYRP3, ACVR1, KIF26B, CDC25C, FOLR1, DPYSL4, RECQL5, NR2F2, DDX4, SYT3, HOMER2, GSTP1, GATA3, UBE2J1, MET, SCN4B, SPTBN4, CLCN3, OR1L3, DMRT2, BBC3, KCNQ3, CBLL1, SRGAP2, ARFGEF2, IFNA7, BGN, AOPEP, MSH6, PANK2, FGF19, MAS1, CDC42, MBIP, MED12, CSE1L, HERC5, CEP63, FGF10, MED17, UBE2H, ZNF562, PLPP7, TGFB2, DLG4, TRIM32, CSH1, UBE2L3, ANXA13, INHBA, RBM8A, SCO2, PER2, POU4F1, GLI3, GJA1, NDUFA11, VANGL2, ATM, SERINC1, KCNC4, GNRH1, DOCK2, GOLPH3, SSR4, KCNG1, SCARB1, UBE3B, PRKG2, DCTN2, OR56B1, LZTS1, BBS2, RPS18, PPARD, UBR3, CNTF, OPRD1, HADH, PKMYT1, E2F7, OR8A1, P2RX6, CCL24, GLI2, SLC46A1, ZMAT2, GRM3, EMP1, UBE2C, MACROH2A2, RPL15, UBB, DEDD2, SERPINB9, SOX11, LIAS, NMNAT3, USH1C, PSMB3, PTPRK, HGF, RAC1, NDST2, ITPR2, TEK, RTN4, ABCC5, GABRG2, CTNNB1, LOXL2, PRKAR1B, SATB2, PLEKHG6, GDF3, EGFL6, SIRT2, AAMP, DR1, CENPT, NR4A3, KCNH3, MRE11, FZD5, SOX9, GSDME, VASH1, RAB8A, PRELID3A, MATK, DDX19A, SLC34A1, ICAM1, CRISPLD2, TRPM4, NDN, LCN2, PARS2, GAS2L3, TMPRSS6, CHMP7, CTNNA2, KLHL20, WNT10B, LGALS9, OTOF
Column: pone.0200003.s006.txt--Unnamed_330

Genes (491): SEMA4D, NTS, RORC, VTI1B, HAAO, UCP3, ROS1, APC, TRMO, MAPRE3, EFR3B, PYDC1, DNAJA3, GRIN3A, GLA, SYNE2, P2RX1, CAPG, SLC30A7, GSK3B, PKP2, CHORDC1, COL4A5, ABCB11, CASP6, SPINK8, ILK, CDKN1B, MEF2A, SLC45A4, IRAK2, H4C1, ZYG11B, PICALM, RNF19B, POFUT4, NEURL1, HAS3, XYLT1, SEC31B, OR4K5, MAGED1, BUB1, ARPC3, CPEB2, FAM76B, POLE, KCNA1, NOX1, SMOC2, NR0B2, RPL24, DDIT4, INTU, ADAM21, BTC, PSMD12, STXBP6, HTR2A, TSC1, LMX1A, TMPRSS3, PKM, MLLT11, GDE1, SOCS7, DYNLT1, SOX8, DBNL, BYSL, HTRA2, DICER1, PLAUR, RAB8A, H2AC11, OVOL2, LRRK2, MAST3, ATF2, MLST8, CD2, ADIPOQ, LARP1, FXYD6, HSD11B2, APOE, RPS19, LRP1B, TCF7, PDX1, CDK13, TACC1, EPAS1, SLC18A1, ANK3, PF4V1, KCND3, CD81, RPL26, DAG1, OLFM4, PDE1C, PSME1, ALDH1A3, SPRY2, HR, LMOD3, SERPINE1, SOX2, BCAS3, RCC1, SLIT2, APOBEC1, CD74, BMP10, CSK, GNG3, CLPX, DACT3, SEMA3G, SOCS6, ITPK1, DHCR7, CSF1R, PPM1B, KIF4A, ZIC1, PRSS33, CCT2, OPRM1, PAK2, NES, PTPRR, EIF2AK1, FNDC3A, STAT3, RBM14, PHC1, DEFA4, IFNAR1, PIK3R2, SLX1A, CARM1, MYCBPAP, MAPK14, FLVCR1, KRAS, FOXB2, LRSAM1, PCP4, RNF170, KNSTRN, JMJD6, DSCAML1, H2AC25, ASCL2, DVL2, CHD7, RANBP2, CRADD, RAC3, MAP3K12, LRP4, RNF168, ARID3A, UBR4, RFTN1, PSMD5, MAP3K15, TUBG2, NTRK3, C8orf44-SGK3, MDK, TARBP2, TRH, HLA-E, TMED10, MTOR, MYOD1, BTD, DDX6, CACNB4, EGFR, SMAD7, NPM1, WNT9B, ADCYAP1, FEN1, NUP153, ALG10, ZNF585B, DOCK6, PLEKHO1, FOLR1, TUB, SEC24C, ASCL1, SDC1, KCNF1, RORA, ADH1C, S1PR2, ZHX1, DPT, SPOCK3, FAM13B, ADH7, TPD52L2, RAB11FIP5, EPM2A, JUND, NEDD4L, PSMA1, PLAG1, PLAAT5, ATP5MG, SLC8A1, BFSP2, CAMK2N2, VGLL4, KAT2B, ORC1, ITGB5, DMBT1, TFAP2B, THOC1, PPIF, SPTLC1, NLRP3, MUL1, DPYSL5, CELA1, IMMP2L, SLC32A1, CLN6, RPL41, NFKBIA, MSN, CEP70, SCARF1, GADD45G, AXL, NTN1, DCP2, CREB3L4, PTPRS, HLA-DRB4, TAC4, COPB1, TPM1, TRAF7, GPC3, PEX13, NCKIPSD, TFIP11, KCNG1, CCNB1IP1, SLC30A3, SUFU, PHF20, DECR1, PHB2, PPP1R2, PFKFB1, PROM1, SYCP3, CILP2, WNK4, ALG11, AKT2, GSTP1, TIMP3, SEC13, LGALS8, OR6M1, PRELP, RAP1A, OR6C70, WDR35, CXCL14, MPZL2, SPICE1, ASTN1, SCPEP1, AGBL4, IFNG, PKP4, FZD7, WNK1, SMARCD2, HRAS, CD28, AKT1, RPL29, PRKCQ, NR5A1, OR6K6, ANO6, LYN, TPR, CAV1, KIF13A, CTDP1, SORT1, SRCIN1, TRPM4, IGF1, MTMR3, NUP43, SOX17, CNOT6, TNFAIP6, THRA, TLR6, SLC3A1, SOX15, AP1AR, FIGNL1, PROP1, NDUFV1, LRRC70, CNGA3, THBS1, STAT5B, IRF7, POLR3A, GNAI2, ZBTB24, NCOR1, HAND1, WT1, CLSPN, NUP62, RNF31, ATP6V0A1, PSMB1, ACSL1, EIF3D, TEC, RPS11, TACR1, DCUN1D3, LY9, OOEP, SLC6A1, TPX2, TTC28, ULK4, ADCY7, HLA-DPA1, CACNA1I, RILP, ZFAT, NLGN3, CTTN, PEMT, TNF, MPP2, SYCP2, STK31, FTMT, GIMAP5, UGDH, RTP1, CHRNA6, GJA1, BSG, OR5AN1, COX19, KCTD11, IDH3B, BCR, TOR1A, BPGM, CACNB2, ATP5PD, OR51B2, CCDC8, RHOQ, SRI, PRRG1, PTPN3, MALT1, STAB2, LRP8, CAMKK2, NDUFS3, HAS1, MAP2K6, ACAA2, AKAP11, EPHA2, MRPS5, PSMB3, TSR1, RPL27A, MYO6, AIFM1, SNRPB2, CAP1, PPP6C, NOTCH1, ITGA5, MAOB, TMEM192, LACRT, MPDZ, IPO5, ATOH1, ATP6AP1, DNAJB6, UBE2G1, KDM4B, ARFIP2, TYRP1, CCL19, BGN, GNAI3, IGSF1, SNRNP48, RFESD, DCAKD, MYO18A, GATA6, HDAC10, BSN, BAG4, PDGFRA, TNNI1, NFIB, BIN2, MMP12, FGFR1, NPBWR2, P2RX7, DAB2IP, B4GALT1, PTPRZ1, DNAH12, UPB1, KDM1B, KCNG2, MED1, PLA2G2D, RPS2, SOX18, OR51B5, BAIAP2, CD84, SPACA1, TTYH1, KIF1C, SLC7A6, GET3, RASGRF1, SH3YL1, ODC1, KIF17, ZC3H12A, ATP8B1, GDF5, CTDSPL2, CCL1, GGT6, MBL2, NR4A1, OR8B12, GUCA1C, FYN, COPS3, SPPL3, GNRH1, CAMK1G, SNX6, SEMA6A, ATP6V1A, CARMIL2, MEGF8, TIMM21, MRPL12, EME1, FLRT2, HIF1A, MECP2, SPATA31D4, ALDOA, PTPN13, ITGB8, SLC46A1, PAX7, KCNT2
Column: pone.0200003.s006.txt--Unnamed_331

Genes (498): TBX6, IMPA2, DYNLL1, TSPAN10, SFRP4, RET, TBX3, ADRA1B, ERN2, TPD52L1, AQP9, HGF, PGLYRP2, ZFP36L1, ATG14, MBTD1, RCAN1, SYN3, PRPF3, SNF8, ACTL6A, TOMM22, OR10H2, SFRP2, NAGA, CCDC88A, GFRA1, PURA, TUBGCP5, STXBP1, UGT1A1, CASP3, NR4A2, ADAT3, OR10A4, KLRK1, SYT2, TBC1D21, ADGRL1, H2BC12, KCNU1, CARD18, CPAP, OR4L1, EIF4G1, QTRT2, CERT1, CRNKL1, APP, ATP6AP1, SLC5A3, SLC18A3, MYO10, LTF, MLXIPL, NT5DC3, UGT1A8, HJV, PIP4P2, SLC25A1, CXCR2, ITGA4, MFF, SACS, RAC3, DEFA1, NEK6, WASF3, CCL16, PRPF40A, PDCD6IP, ARHGEF7, SH3PXD2B, SCIN, RPH3A, SLC39A3, IGLL5, SRRM4, ERCC1, MALT1, ATP5MGL, DACH1, FCRL5, SYT16, ATP2C2, CNGB1, BBIP1, DNAH5, AP3D1, PDCD10, MDM2, KDM1A, TFAP4, ORC4, AIFM2, IL10, EXD2, MAP2K3, GSK3A, GCC2, RIMS4, THNSL1, MRPS9, CTR9, MT3, NFATC4, SEMA4C, ZNF280C, EPO, FAM135B, FGF18, SLC2A1, DEFB118, ANK3, CNPY3, CUL3, MYH10, PACS1, TCF3, PFKFB2, EPHB1, CTPS1, LYN, SLC28A1, PRKDC, GTF2F1, PSMC5, PTF1A, VNN2, DNAJC13, RAB3B, CMPK2, PTPRN, KPNA1, CTTN, CEP104, CD58, GRHL2, GABRG3, VASH1, TCHP, LARP4B, RNASE7, UHMK1, ASAP1, FBXW7, RPL31, PFN1, UST, NANOS1, MAFF, CAV3, CD38, CLTRN, PHPT1, NFE2L2, CDC50A, CBLB, FBH1, AMOTL2, RAB35, PAWR, SLC25A33, MT4, TWSG1, AP3M2, RGCC, RNASEL, PLA2G2F, PDHA1, KCNAB1, GLIPR2, GALR1, UBE2U, PSMB8, SEH1L, BMP6, PROS1, TCF7L1, ATP5MJ, DEFB104A, FZD2, IL36R, NEDD4, NR1H4, TPH1, NUP62, PIK3CG, BRSK1, SAP30, HEY1, DPP9, SYT1, FNIP1, CLCN3, XPNPEP1, ILF2, SLC37A4, CEP41, TAC4, LMOD3, SLC7A4, WFIKKN1, PRAMEF20, PYGM, HAMP, ITGB1, ORAI1, NHERF1, PLA2G10, NLRP2B, BDH1, MYOG, ZNF639, CCL14, DHX38, SCN4B, XYLT2, E2F6, SH3YL1, SPP1, UBR5, ARL3, CNGA3, CCN1, SRD5A1, GHRHR, RPP25, SFN, MTOR, SUOX, KCTD13, ATP6V0B, CARM1, ZAP70, CD99L2, DNAJC3, GSN, EXOC3L1, MEGF11, IDO1, CPQ, HSP90AB1, YWHAE, TACR3, TAX1BP1, AP1S2, DHX9, PCK1, STAR, VCP, BCL7C, EPHB2, DAD1, RIGI, INO80D, LRRC10, KIF26B, RASD1, RAMP3, CASP1, IGF2R, HTR6, CFP, RAB40AL, MARVELD3, TPM1, RIPK3, HIF1A, PKHD1, CCR3, DYNLL2, NREP, RDX, UBR3, PRKCE, OR5L2, PNKP, KCNJ2, MAP3K11, PRKAA2, GUCA1B, PLCD4, CADM1, VNN1, DYNLRB1, SCX, GUCY1A1, ALOX15, P2RX7, PSME3, PARP1, PGAP2, RORA, CACNA1G, KYNU, HSPA8, TET2, TERT, RAF1, CACNB3, ARL6IP4, CDK5R1, SLC22A1, SEMG2, ATP5F1C, GPX5, ADCY5, LNX1, LRRK2, NEK4, SIM1, GPRASP3, NEU4, TMEM138, HLA-DRB5, NUCLEOLIN, THBS1, CAPZA1, NEDD9, CITED1, BCL2, SLC12A6, MYOD1, ITFG2, NLGN1, PRELID1, FGF2, CLK2, RNF19B, MILR1, MORC3, MAP3K4, PSME2, CCDC88B, CACNA1A, H3C15, PHOSPHO1, CNIH2, RNF4, CNR2, IL6, LAMA3, B9D2, FUT7, MBOAT7, STK3, NTSR2, RAB10, TMEM203, IGF2BP2, IL12RB1, CARTPT, AHCYL1, MED14, MYBL1, MAP3K5, MAP3K6, DUOX1, ATP1A1, TDRD12, COL4A3, UQCRC2, HK3, SP7, MRPS15, CXCL5, LEPR, PDGFB, MSTN, H3C1, OR6V1, PITRM1, POLA2, RALB, SERPINB11, RNF31, BMP1, UQCR10, ECI1, SRSF4, LRRC15, EIF2B5, H2BC3, CLTA, IL4, KLK5, SLC8B1, ADAM18, RBCK1, SLC17A8, PRDM1, PDE4D, CCL3, EIF3B, B3GALT6, CENPI, FAM13B, VDAC3, MAX, HMBS, SLC6A4, VASP, HPS6, VPS18, HSPA5, PSMB3, TLR3, MAP3K9, PIP4K2C, TMPRSS6, LRP5, MBTPS1, MYO7A, CNTN2, CKS2, ERCC2, NR0B1, EPOR, SGPL1, CRHR2, MCL1, RPL5, ADCY9, DMRTC1, MAP2K1, VSIG10, FBN2, PTPN1, ALAD, OR10AG1, RHO, TRIM27, FYN, FGFRL1, NPPA, NOS2, IGF1, FCN2, LRRC4B, GFPT1, ITSN1, KLHL3, APC, TP53INP1, AMIGO1, DUSP9, PLAT, ARF3, LIPI, DMC1, IFNA17, ERLIN2, ITM2C, SRRM2, GGCT, SNAP23, H1-7, GJA1, PPP1R13B, NUMA1, JAK2, GATA4, LOXL2, DSTYK, BBS5, RGS9, MID1IP1, SMDT1, ATRN, ELL2, RTF1, PKP2, DPYSL3, MOB2, EMB, GNAZ, HDAC11, UBR2, ARFRP1, WDR81, ZNF622, IHH, CDK5, FAM76A, AP4E1, OR13A1, CXCL3, DNAJC10, CD55, ATP2A1, GLI3, GBX2, IL17B, CTDNEP1, JMJD6, SLC18A2, SELPLG
Column: pone.0200003.s006.txt--Unnamed_332

Paper: PMC6049916 (part 87 of 145)
